Gene lists read by software from the paper's tables and supplementary files (Rummagene). Names were converted to human gene symbols, whatever the organism studied; row order is not kept.

Genes (16): USP2, USP21, USP30, USP4, USP25, USP9X, USP15, USP12, USP1, USP35, USP7, USP14, USP46, USP18, USP8, USP28
Column: LSA-2023-02533.nxml-Table_1-Unnamed_0

Paper: PMC10867860
